Paper: PMC8067192
Gene lists read by software from the paper's tables and supplementary files (Rummagene). Names were converted to human gene symbols, whatever the organism studied; row order is not kept.

Column: diagnostics-11-00620.nxml--Symbol
Caption: Among the 22 DEPs, 10 were selected as potential biomarker candidates (**Table 2**)  Properties of top 10 candidate lung cancer biomarkers selected from the list of differentially upregulated proteins obtained using matrix-assisted laser desorption ionization–time-of-flight mass spectrometry (MALDI–TOF MS)CD5LRBP4SAA1CLEC3BITIH4SERPINF1SAA4SERPINC1DBPC20ORF3 (APMAP)
Genes (9): CD5L, CLEC3B, DBP, ITIH4, RBP4, SAA1, SAA4, SERPINC1, SERPINF1
